Paper: PMC10795825
Source: Rummagene, which extracts columns of genes from supplementary tables. Genes are given as human symbols even where the study used another organism, and not in the table's order.

Column: jciinsight-8-173780-s008.xlsx-Hepatocyte-like_cells_HLC-gene
Genes (384): AFP, PBLD, LDLRAD4, PALS2, EFNA5, EGFR, ZC3H12C, VIPR1, CACHD1, LUM, ISX, RBMS3, SLC7A11, SLC26A7, HSP90B1, KIFC3, NRXN3, CA4, GSTA1, ZFPM1, HIF3A, MCTP2, COL21A1, HPGD, MYO1A, ANXA4, ANPEP, SLC39A14, GATM, RPS6, FAM162A, GBA3, KLHL13, LGSN, FAM184A, SYNE1, C5, SPART, GRB10, LCT, SNX3, NPAS2, MSI2, DPP10, CFTR, SUPT6H, SI, AIG1, SCNN1A, UGT3A1, MECOM, LRAT, FABP1, ZBTB7C, MOB3B, HMGCR, TTN, TLN2, LSS, CASR, MYO9A, EPHA7, RNF220, ARFGEF3, GULP1, CPA6, PCDH17, IGFBP3, CHST9, SLC18B1, KCNC4, ATP10B, CAPN8, PIEZO2, MALRD1, MME, PLA2R1, CYP2C18, FOLH1, SLC1A3, PTPRR, CACNB2, NEO1, TENM3, CDH12, EBF2, CAPN12, IGF2, RRBP1, ADD3, DLGAP1, TAB3, ARSJ, GASK1B, TMTC1, GCOM1, RARS2, UGT8, HNF4G, KIRREL1, CDH2, SLIT3, SORCS1, SLC2A2, MTTP, KLHL1, AFDN, KIF26B, TPT1, SLC7A2, GIPC2, MSMO1, C2orf72, HMGA2, VIL1, RAMP1, C6, TIMP3, ATRN, ADGRG7, PAPSS2, HEG1, TTC6, TCP10L, KHDRBS2, SPTBN1, PTAR1, NR5A2, DHCR24, FREM2, EEF1A1, SHROOM3, CD200, AGR3, CPQ, IDH1, SORL1, CTTNBP2, HSD17B12, NDRG1, PHGDH, EYA2, P3H2, LCP1, TNFRSF11B, KIF22, PCLO, HNF1B, LARGE1, NOVA1, MAD1L1, FILIP1L, IDI1, FN1, RFLNA, RPS6KA3, EPB41L2, CTNND2, EEF2, GSTA2, EEF1G, IARS1, GCNT1, TACC1, STX7, MAP3K13, ACKR2, S100A10, BMP2K, B4GALNT3, PLXDC2, CD55, NEURL1B, CYP51A1, SPTLC3, SRI, NEDD4, HSD17B11, DYNC2H1, PRDM1, ST6GAL1, UGT2B15, ABI3BP, CHDH, EHHADH, THRB, HS3ST5, KTN1, PLCB4, SPOCK1, GCNT4, RALYL, H2AC6, NFATC2, ESRRG, CLCN5, MIA2, RPL5, AASS, LAMA1, XRCC4, GUCY2C, SLC2A9, ANO1, SLC17A4, ADAMTS18, TMEM65, APOB, GUCY1A2, TNNT3, OAT, TMEM260, HSPA8, ME1, SCAPER, TMEM132D, NFIA, PCSK5, MAOA, MAOB, SPON1, PLCXD3, GPC3, H1-0, ADGRL2, TRPM6, LAMA3, GOLGA4, HADH, CDH9, GBF1, CCNJL, SACK1F, EML4, FGG, MGAM2, ENTREP2, HEPACAM2, DEPTOR, PVR, ZNF608, DPP4, ABHD17B, ELMO1, PAX3, FTCD, VWA5B1, COL14A1, DNAH14, CEP350, FAM135A, TJP2, CACNA1D, DSCAML1, SREBF2, LPGAT1, GLS, RGN, MCTP1, ARHGAP24, ENTPD5, FNIP2, TSC22D1, SPRED1, SLC15A1, MKLN1, SQLE, TSHZ2, EDIL3, CPS1, EDA, GATA6, PNPLA3, HSP90AB1, XYLB, PRTG, SLC12A8, EFCAB13, GCNT3, EIF4B, ANXA13, UGT2A3, PTPRZ1, ITGB8, TRAK2, SEMA5A, DST, PLXNA2, LRP2, SELENOP, PTP4A1, TF, APOA1, TPST1, HMGCS2, MMP1, PXYLP1, TNFSF15, SLC16A10, FTL, FADS2, FDPS, MBOAT2, SPATS2, PDGFD, CROT, LAMC2, DPYSL3, CGN, ETNK1, CADPS2, EPHX2, PLD1, FBN2, HSD17B2, TMIGD1, TOX, EPAS1, RABL6, MX1, CUBN, NMNAT2, PARD3B, SEMA3C, GCNT2, SHROOM4, APBA1, CACNA2D1, HMGCS1, SFMBT2, SKP2, ALPK2, TTR, EHF, GLIS3, NFIB, GK, SCD, PRKG2, RDX, RASGEF1B, AK4, SLC5A3, UNC13C, RFX6, ATF7IP2, HPN, CNTN4, APP, RPL3, FOXP2, WSCD2, ENAH, RAB3B, GARS1, PPM1H, MRPS6, MGAT4A, FGB, EMP1, RANBP17, ANKS1B, CEACAM19, NEBL, COBLL1, DENND5B, SLC7A7, SNTB1, ERRFI1, HDAC9, SGK3, MYRFL, MUC3A, GPR160, KIT, GOLIM4, LMO4, PKDCC, SEC31A, MMP16, ATP1B1, ARL15, ST6GALNAC3, MSR1

Column: jciinsight-8-173780-s008.xlsx-Cholangiocyte-like_cells_CLC-gene
Genes (51): SLC7A2, KCNMB4, CRIM1, TNXB, MUC16, RAPGEF5, COL12A1, DRAM1, CRYBG1, SERPINB13, NCEH1, TXNIP, CACNA1C, CCDC80, FKBP5, NKAIN3, SMARCA1, TNS4, SPINK5, PPM1H, PDE4D, LDLRAD3, ADAMTS9, STS, PDE3B, ROR1, HSPB8, LSAMP, ITGA4, NEDD4, NCALD, CERS6, KRT18, SLC5A3, SLC16A1, SVEP1, TIPARP, ATP13A4, VSIG10, CD44, SPTBN1, GALNT1, PCSK5, KRT6A, MTUS2, AFF1, CTSL, CYP1B1, EGFR, CPA6, C3

Column: jciinsight-8-173780-s008.xlsx-Cholangiocytes-like_precursor-gene
Genes (76): RPS6KA2, PEG10, GJA1, ASAP2, CD109, FGFR2, FREM1, SYTL2, TGFBI, PALM2AKAP2, DSCAM, BMP5, NAV2, THSD4, RANBP17, ADAM23, ZFP36L2, UTRN, NR2F2, PTCH1, BCAS1, BCAT1, IL1R1, CLMN, KLF12, ANKS1A, CD59, USP31, GUCY1A2, ST6GALNAC3, ANO6, IQGAP2, NCKAP5, MCC, KRT18, EPB41L4A, HYCC1, SPTBN1, NEDD4, P2RY6, PSAP, CST3, MYLK, ADGRL3, MUC16, ZC3H12C, ZNF83, TLE4, HMGCS1, ITGB6, EPAS1, ARHGAP29, CYP7B1, JPH2, MYO3B, CPA6, GALNT1, EMP2, LDLR, SLC16A1, KIFAP3, EYA2, VTCN1, ARHGAP24, PRTG, DPYSL2, RARB, KCNMA1, AMOT, ST3GAL1, MUC4, KRT17, RHOBTB3, KRT13, ITGAV, SH3PXD2A

Column: jciinsight-8-173780-s008.xlsx-Hepatoblast-like_cells-gene
Genes (240): MUC4, LRIG3, HNF4G, MN1, TFCP2L1, ACSM3, KIF26B, EYA1, CHST15, KALRN, MED12L, TCF7L2, SI, PLPP1, TMPRSS4, MUC13, GLI3, ASTN2, PLCG2, BICD1, ARHGAP29, HOXB9, EPM2A, RBM20, RFX6, CTNND2, MPPED2, NFIB, GREB1L, HOXB7, DPP10, CDH11, JAKMIP2, HMCN1, CHRM3, HDAC9, ARHGAP26, GALNT17, RUNX2, PGM5, FRY, CDH2, NOL4, COBLL1, LRP1B, TP63, RCAN2, PTPRZ1, NFIA, DNAH5, DLC1, SPOCK1, F3, DISC1, ABHD2, LAMA2, LGR4, NALF1, GNAO1, TIPARP, FYB2, MEIS1, FHOD3, SYT1, KCNIP1, NTN1, PRKG1, COL6A6, SLIT2, ELOVL2, MCTP1, SLC2A12, ATF7IP2, ARHGAP28, ST6GALNAC5, CALD1, ZFHX4, LIMCH1, GPC3, PAX3, TCF7L1, PVR, PALS2, IGFBP3, NLGN1, COL1A2, PCSK5, LDB2, IL1RAPL1, SRI, CAPN9, FKBP5, NECTIN3, LYPD6, IGF1, SCIN, PCLO, PDGFC, MAP1B, NR2F2, SYN3, SLC5A3, ADGRL3, COL5A1, CNTN4, HOXB3, EPHA3, PKNOX2, MUC16, PDE3A, EPB41L4A, FOXP1, COL2A1, MME, TBX3, ADAMTS6, TMEM132C, PRTG, ATP10B, GASK1B, INPP4B, PTPRG, LAMB1, IGFBP5, COL3A1, GLS, FGFR3, RAB3B, SNTG2, MECOM, UNC13C, SORL1, RNF152, DUSP10, ADAMTSL1, PCDH18, MYO3B, MYO3A, MEIS2, CRACD, FSTL5, THBS1, AFF3, NDFIP2, ITPR1, HOXB6, SAT1, GRIK3, CREB5, ATRNL1, KCNK1, KCNT2, LSAMP, CACNA1D, TXNIP, FAT4, CPED1, KHDRBS2, SEMA3D, PREX2, SALL3, FREM2, RAB27B, MALRD1, MYH10, PRDM1, CPA6, SELENOP, NHSL2, PDE5A, SCUBE3, TTR, DAB1, HMGA2, NTF3, WDR72, BMPR1B, PLEKHA5, TENM3, SNED1, PHF21B, FER1L6, FAT3, NKAIN2, JAZF1, TTC6, SLC12A2, SCNN1A, ABTB2, LRAT, HOXC6, NRCAM, THRB, DPP4, PLCB1, HEPH, ADGRL2, CDH17, SHROOM3, ERBB4, FMN1, LAMB3, ABCC4, COL5A2, GLIS3, ALCAM, IGDCC3, VCAN, PCDH9, CAPN8, VIM, EYA2, NREP, SULF1, SPTBN1, FGB, FBXL7, ANKS1B, GNAI1, ZEB1, ADGRA3, TNFRSF11B, LRP2, NCAM1, ADAMTS18, PCDH11X, ANXA13, NR5A2, LRIG1, LDLRAD4, SLC7A2, LAMA1, COL21A1, H2AC6, DPYSL3, MITF, GSN, HIF3A, SCN9A, GPM6A

Column: jciinsight-8-173780-s008.xlsx-Cluster-gene
Genes (375): SHROOM3, MYRF, FOLH1, CSRNP3, HYCC1, PABPC1, ANXA1, MYH10, TAX1BP1, MRPS6, WNT5B, DISP1, SPTBN1, TAB3, ITPRID2, HSP90AB1, HSPA8, RASAL2, CTNNA2, SCNN1A, MEIS2, CPA6, ERO1B, RAB14, MXD1, TMEFF1, ITM2C, MYO3B, ERRFI1, MT-ND5, EGR1, ARHGAP10, CD44, SIPA1L2, BMP2, RPL9, FOXP2, IDH1, NOX4, NIBAN2, ETS2, EMID1, SH3PXD2A, EYA2, MGMT, FEM1C, NRXN3, PDE4D, GARNL3, TTC6, MT-CYB, GLS, MT-ATP6, CNTN4, SLC2A1, SNCAIP, MEP1A, MS4A8, PHTF2, CRYBG1, CFTR, LUM, ITGA4, GBA3, PEG10, RPL3, DSC2, PCSK5, RARS2, C3, TCF4, ANPEP, ELMO1, LGALS3, TUFT1, RNF115, SH3GL3, MACROD2, GCLC, KRT18, MT-CO2, LDLRAD3, PRKCA, FARP1, PTPRS, DNAJA1, TNFRSF11B, PLOD2, GUCY2C, ABHD17B, CASK, GALNT1, TPM4, ENO1, RPL7A, CEP70, ITGB8, ARSJ, PKD2, SOX5, SAMD9, ISX, TPT1, C2orf72, LRATD1, DNAJC15, DPYSL3, NFIB, PRKCE, THSD7A, SRI, HNRNPA1, RPL19, ANK2, VEGFA, ATRN, MCTP1, FER1L6, HAS2, EEF2, MBOAT2, AFP, AK4, SLC16A7, CAPN8, FAM53B, CGN, LSAMP, ZNF618, FKBP5, MALRD1, TRPM6, SI, PPA1, TNXB, IL6ST, DSCAM, ADAMTS17, RALYL, PHGDH, TMCC3, CAPN12, ANXA13, GRHL1, UACA, AOAH, PHACTR2, SPART, LRP2, GSTA2, ARFGEF3, PPP1R10, VGLL3, TXNIP, SPARC, INPP4B, EGFR, ADAM23, IGFBP3, MAOA, PPM1H, PLAAT3, EIF4B, SELENOP, TRMT9B, HSPB8, STX7, USP53, ADGRF1, GOLIM4, FAM114A1, GALNT5, B4GALNT3, SRSF5, MTHFD1L, HS3ST5, SLC5A3, NBEA, EEF1G, ABI3BP, KCNC4, KRT17, ATP5F1A, TIPARP, ROR1, SMARCA1, P4HA1, DPP4, DRAM1, SLC17A5, PODXL, ZC3H12C, EFCAB13, EMP1, PDE8B, ATP11A, STPG2, YBX3, HIF3A, LIMCH1, FTH1, DST, CASR, PLIN2, GPC3, SLIT2, SORBS2, PRDM1, TSC22D1, DYNC2H1, NEDD4, COBLL1, STOX2, MARCHF3, PLEC, NABP1, TACC2, SUSD6, ATP8A1, EGLN3, MME, H1-0, EEF1A1, TLK1, GPC6, PAX3, CYP1B1, HAVCR1, APP, RAPGEF5, PRKD1, BASP1, EEPD1, SMAD5, COL2A1, MT-CO3, ZNF804B, SPON1, RABL6, CDK14, MUC13, TOX3, ENTREP2, ENAH, GSTA1, KIF13A, RPL5, NFIA, KCNK1, BACH1, CADM1, UNC13C, CDKN2B, EPHA6, GCNT2, ZFP36, HMGCS1, TVP23C, PRRX1, MUC16, PARP14, MT-CO1, TPM3, GALNT17, NCALD, EPHA4, EPAS1, APOB, ABHD5, SPATS2, LRP4, CTSL, NUCLEOLIN, HIPK2, B3GALT5, SLC38A2, SYTL2, TTR, TCP10L, ABHD2, GRB10, EFNB2, RHOBTB3, CYTH3, JUN, H2AC6, PLB1, TSHZ2, GLCCI1, SPTLC3, EPHA7, EEA1, GRIK2, NFATC2, SLC22A23, MECOM, CPS1, IARS1, TLE1, RPL4, TRPS1, PALLD, COL12A1, MANBA, RPS6KA3, AFF1, SLC15A1, KIAA0319, HSP90AA1, CKB, FBXO32, ESRRG, RIMS1, PVR, BMP2K, VSIG10, FOXO3, GNAI1, GPA33, ARRB1, EIF2S3, IGF2, PALS2, SLC20A1, MUC12, GULP1, TGFBR3, EFHC1, SLC18B1, CCND2, PDE3A, MDM2, MAP3K8, FBXL7, STS, CCDC80, NR5A2, CERS6, SLIT3, PSAP, OXR1, MT-ND4, RCAN2, CROT, SORL1, VIM, EGLN1, DPP10, RBMS3, UTRN, THRB, LAMA3, APBB2, NEURL1B, SCUBE3, PLXNA2, TPST1, RPS6, PDK1, PLA2R1, APLP2, PHACTR3, EHHADH, ATF7IP2, APOE, FOXE1, ZBTB20, SDK1, TJP1, TNS4, RAB8B, COL14A1, BCAS1, FHL2, LPGAT1
